Gene lists read by software from the paper's tables and supplementary files (Rummagene). Names were converted to human gene symbols, whatever the organism studied; row order is not kept.

Genes (19): CXCR4, FCGR1A, P2RX4, ENTPD8, ENTPD1, SLC29A3, NT5E, SLC28A3, ENTPD3, ENTPD2, SLC29A1, P2RX7, CD163, SLC29A4, SLC28A2, SLC29A2, SLC28A1, FAS, IL6
Column: v319.xml-Table_1-Gene

Paper: PMC10963342
